Paper: PMC11510151
Source: Rummagene, which extracts columns of genes from supplementary tables. Genes are given as human symbols even where the study used another organism, and not in the table's order.

Column: pharmaceuticals-17-01285.nxml-Table_2-Target; pharmaceuticals-17-01285.nxml-Table_3-Targets
Genes (8): VEGFA, JUN, CASP3, AKT1, TNF, PTGS2, IL6, TP53
